Paper: PMC9031695
Gene lists read by software from the paper's tables and supplementary files (Rummagene). Names were converted to human gene symbols, whatever the organism studied; row order is not kept.

Column: antibiotics-11-00528.nxml--Compound_Number_in_this_Study
Caption: The detailed information of these 33 compounds can be found in an Appendix A, **Table A1**  Information of selected compounds to be experimentally testedS1S2S3S4S5S6S7S8S9S10S11S12 *S13S14S15S16S17S18S19S20C1C2C3C4C5C6C7C8C9C10C11C12C13C14
Genes (18): C12orf57, C2, C3, C4A, C5, C6, C7, C9, PSMD1, RPS13, RPS15, RPS16, RPS17, RPS18, RPS19, RPS20, RPS5, SUPT20H
